Source: Rummagene, which extracts columns of genes from supplementary tables. Genes are given as human symbols even where the study used another organism, and not in the table's order.

Genes (42): ABCB4 ADGRB3 ADH1A ADH1B ADH1C AIP AKT1 AKT2 AKT3 ALDH2 ALK AMER1 APC AR ARID1A ARID1B ARID5B ASCL4 ASXL1 ATF1 ATIC ATM ATRX AURKA AURKB AXIN2 AXL B2M BAD BAK1 BAP1 BAX BCL2 BCR BIRC3 BLM BMPR1A BRAF BRCA1 BRCA2 BRIP1 BTG2
Column: CAM4-14-e70978-s003.xlsx-Sheet1-Table_S2_The_425_cancer-related_genes_included_in_the_GeneseeqPrime_panel

Genes (41): BTK BUB1B CASP8 CBL CBLB CCND1 CCNE1 CD74 CDA CDC73 CDH1 CDK10 CDK12 CDK4 CDK6 CDK8 CDKN1A CDKN1B CDKN1C CDKN2A CDKN2B CDKN2C CEBPA CEP57 CHEK1 CHEK2 CREBBP CSF1R CTLA4 CTNNB1 CUL3 CUX1 CXCR4 CYLD CYP19A1 CYP2A13 CYP2A6 CYP2A7 CYP2D6 CYP3A5 DAXX
Column: CAM4-14-e70978-s003.xlsx-Sheet1-Unnamed_1

Genes (46): DDR2 DENND1A DHFR DICER1 DLL3 DNMT3A DPYD DUSP2 EGFR EML4 EP300 EPAS1 EPCAM EPHA2 EPHA5 EPHB2 ERBB3 ERBB4 ERBIN ERCC1 ERCC2 ERCC3 ERCC4 ERCC5 ETV1 ETV4 ETV6 EWSR1 EXT1 EXT2 EZH2 FANCA FANCC FANCD2 FANCE FANCF FANCG FANCI FANCL FANCM FAT1 FBXW7 FGFR1 FGFR2 FGFR3 FGFR4
Column: CAM4-14-e70978-s003.xlsx-Sheet1-Unnamed_2

Genes (40): FH FLCN FLT3 FLT4 FOXA1 FOXP1 FRG1 GATA1 GATA2 GATA3 GRIN2A GRM8 GSTM1 GSTM4 GSTM5 GSTP1 GSTT1 HDAC2 HDAC9 HGF HLA-A HNF1A HRAS HSD3B1 IDH1 IDH2 IFNG IFNGR1 IGF1R IKBKE IKZF1 IL7R INPP4B JAK1 JAK2 JAK3 JARID2 JUN KDM5A KDM6A
Column: CAM4-14-e70978-s003.xlsx-Sheet1-Unnamed_3

Genes (41): AFDN KEAP1 KIF1B KIT KITLG KLLN KMT2B KMT2C KRAS LHCGR LMO1 LRP1B LYN MAP2K4 MAP3K1 MAP3K4 MAP4K3 MAX MCL1 MDM2 MDM4 MECOM MED12 MEF2B MEN1 MET MGMT MITF MLH1 MLH3 MLLT1 MLLT3 MPL MSH2 MSH6 MTHFR MTOR MUTYH MYCL MYCN MYD88
Column: CAM4-14-e70978-s003.xlsx-Sheet1-Unnamed_4

Genes (42): MYH9 NAT1 NBN NCOR1 NF1 NF2 NFE2L2 NKX2-1 NKX2-4 NOTCH1 NOTCH2 NOTCH3 NPM1 NQO1 NRAS NRG1 NSD1 NTRK2 NTRK3 PAK3 PALB2 PALLD PARP1 PARP2 PAX5 PBRM1 PDE11A PDGFRA PDGFRB PGR PHOX2B PIK3C3 PIK3CA PIK3R1 PIK3R2 PKHD1 PLAG1 PLK1 PMS1 PMS2 POLE POLH
Column: CAM4-14-e70978-s003.xlsx-Sheet1-Unnamed_5

Genes (45): POT1 PPARD PPP2R1A PRDM1 PRF1 PRKACA PRKACG PRKAR1A PRKDC PRSS1 PRSS3 PTCH1 PTEN PTK2 PTPN11 PTPN13 PTPRD RAC3 RAD50 RAD51 RAD51B RAD51C RAD51D RAD54L RAF1 RARA RARG RASGEF1A RB1 RECQL4 RELN RET RHOA RICTOR ROS1 RPTOR RRM1 RUNX1 RUNX1T1 SBDS SDC4 SDHB SDHC SDHD SEPTIN9
Column: CAM4-14-e70978-s003.xlsx-Sheet1-Unnamed_6

Genes (41): SETBP1 SGK1 SLC34A2 SLC3A2 SLC7A8 SMAD2 SMAD4 SMARCA4 SMARCB1 SMO SOS1 SOX1 SOX14 SOX2 SOX21 SPRY4 SRC SRY STAG2 STK11 STMN1 STT3A SUFU TAP1 TAP2 TEK TEKT4 TET2 TGFBR2 THADA TMEM127 TNFAIP3 TNFRSF11A TNFRSF14 TNFRSF19 TNFSF11 TOP1 TOP2A TP53 TP63 TPMT
Column: CAM4-14-e70978-s003.xlsx-Sheet1-Unnamed_7

Genes (23): TSC1 TSC2 TSHR TTF1 TUBB3 TUBB4A TUBB4B TUBB6 TYMS U2AF1 UGT1A1 VAMP2 VEGFA VHL WAS WRN WT1 XPA XPC XRCC1 YAP1 ZNF2 ZNF703
Column: CAM4-14-e70978-s003.xlsx-Sheet1-Unnamed_8

Paper: PMC12093152
